Gene lists read by software from the paper's tables and supplementary files (Rummagene). Names were converted to human gene symbols, whatever the organism studied; row order is not kept.

Genes (51): ACO2 AIFM2 ATP5F1D ATP5MC3 ATP5PD CARS2 CLPX DARS2 EARS2 ERAL1 GFM2 GPD2 GRPEL1 HMGCS2 IMMT MDH2 MIEF1 MPV17L2 MRPL11 MRPL23 MRPL33 MRPL35 MRPL38 MRPL41 MRPL42 MRPL47 MRPL51 MRPS15 MRPS22 MRPS5 MTERF4 MTFR1 MTFR2 MTO1 MTPAP MTRF1L PCK2 RARS2 SARS2 SLC25A14 SLC25A24 SLC25A28 SLC25A31 SLC25A32 SOD2 TIMM10B TIMM21 TIMM22 TIMM23 TK2 TUFM
Column: Table11.xls-SEX-GENE_ID
Caption: and/or sex-dependence of several processes in which they are involved (For details see Table **S11**)  Detail of the dysregulated genes with mitochondrial activity detected by factorial Q-GDEMAR, stratified according to the type of dependence on age and sex  Click here for additional data file

Genes (60): ACO2 ATP5F1C ATP5F1D ATP5MC3 ATP5ME ATP5PD ATPAF1 CYCS DARS2 EARS2 GFM1 GPAT2 GPD2 GRPEL1 HSCB IMMT MIEF1 MRPL17 MRPL19 MRPL3 MRPL33 MRPL35 MRPL38 MRPL4 MRPL42 MRPL47 MRPS11 MRPS15 MRPS18C MRPS22 MRPS25 MRPS34 MTERF4 MTG2 MTO1 MTRF1L OXSM PCK2 PTPMT1 RARS2 SLC25A19 SLC25A22 SLC25A24 SLC25A28 SLC25A29 TAMM41 TCAIM TIMM10B TIMM13 TIMM17B TIMM21 TIMM22 TIMM23 TIMM44 TIMM8A TK2 TOMM22 TOMM5 TUFM UCP2
Column: Table11.xls-age-GENE_ID

Genes (63): ATP5F1C ATP5MC3 ATP5ME ATP5MG CA5B CARS2 COA8 CYB5B DECR1 DMAC2L GFM1 GPD2 GRPEL1 HARS2 HMGCS2 IDH2 LONP1 MALSU1 MAVS MDH2 ME3 METAP1D MFF MPC2 MPV17L MRPL12 MRPL15 MRPL18 MRPL19 MRPL2 MRPL50 MRPL55 MRPL57 MRPS12 MRPS14 MRPS15 MRPS18C MRPS21 MRPS24 MRPS31 MRPS5 MTARC1 MTARC2 MTCH2 MTERF4 MTFP1 MTFR2 MTG2 MTO1 PMPCB POLRMT RARS2 SLC25A17 SLC25A23 SLC25A24 SLC25A25 SLC25A37 TFB1M TIMM17A TIMM22 TOMM34 TSFM UCP3
Column: Table11.xls-INTERACTION-GENE_ID

Genes (122): ANXA5 APEX1 ARHGAP18 ATM BCL2 BCL2L1 BCL2L11 CALR CAV1 CBX2 CCNA1 CD44 CDC23 CDK1 CDK2 CDKN2A CDKN2B CDKN2D CENPA CNOT6L CTNNAL1 DKK1 E2F1 E2F2 E2F7 EGFR EHF ERGIC2 ETS1 FGFR2 FZR1 GAPDH GJA1 GNAO1 GSK3B H2AC8 H2AX H2AZ1 H2BC9 H3C10 H3C2 H3C6 HAVCR2 HEPACAM HNRNPA1 ID2 IGF1 IGF1R IGFBP1 IGFBP5 IGFBP7 IL12B ILF3 IRF7 IRS1 JAK2 JUN KAT6A KDM6B KL KRAS LMNA MAP2K6 MAP4K4 MAPK1 MAPK14 MAPK7 MAPK8 MAPKAPK2 MCL1 MCM3AP MDM2 MINK1 MKNK1 MRE11 MTOR NAMPT NEK6 NTN4 PARP1 PBRM1 PDGFB PGD PGR PIAS4 PIK3CA PLA2R1 PNPT1 PPARG PRKAA2 PRKCI PROX1 PTEN RAD50 RB1 RELA RNASET2 RRM2 RXRB SLC13A3 SMAD3 SMARCA2 SMC5 SMURF2 SOX5 SREBF1 SRSF1 SRSF3 STAT1 STAT3 TBX3 TCF3 TERT TMEM140 TNRC6B TNRC6C TP63 TP73 TSC22D1 UBB UBE3A ZMAT3
Column: Table10.xlsx-INTERACTION-GENE_ID
Caption: the case of sex-associated genes from a list including 504 relevant genes (see Table **S10**)  Comparison between the genes identified by factorial Q-GDEMAR as dysregulated and the genes included in senescence data-base built by Zhao et al. (2016)  Click here for additional data file

Genes (102): AGR2 AKT1 ANAPC1 ANAPC11 ATF7IP BRD7 BTG3 BUB1 CBX4 CCNE1 CD44 CDC16 CDC27 CDK1 CDK6 CDKN1A CDKN2D CEBPB CHEK1 CNOT6L CYP3A4 ECRG4 EEF1A1 EGR1 EP400 ERF ERGIC2 EWSR1 FANCD2 FGF2 FGFR2 FOXA1 FZR1 GPI GSK3B H2AX H2BC1 H4C3 H4C4 HBEGF IL4 IL6 ILF3 ITGB4 JAK2 KIR2DL4 KRAS MAP2K3 MAP2K4 MAP2K7 MAP3K1 MAPK1 MAPK10 MAPK9 MAPKAPK5 MCL1 MCM3AP MINK1 MRE11 NEK6 PEBP1 PHC1 PHC3 PIK3CA POU2F1 PRL RBBP4 RBL1 RNASET2 RPS6KA2 RPS6KA3 RPS6KA6 SIRT1 SKIL SLC13A3 SLC16A7 SMAD3 SMAD4 SMAD5 SMAD6 SMAD9 SMC5 SMURF2 SRSF3 TAGLN TERT TGFB2 TINF2 TNF TNIK TNRC6B TP63 TRIM10 TSC22D1 TXN TYMS UBC UBE3A UBN1 WRN ZMYND11 ZNF148
Column: Table10.xlsx-AGE-GENE_ID

Genes (99): ABI3BP AGER ATF7IP ATM BCL2 BCL2L1 BRAF BRD7 BUB1 CBS CBX4 CCNE1 CCNE2 CD44 CDC16 CDK6 CDKN2D CEBPG CENPA CNOT6L CYP3A4 DNMT3A DUSP6 EEF1A1 EHF EHMT2 EP400 ERF FGFR2 FOXA1 GNAO1 GPI GSK3B H2AX H2BC17 H4C3 H4C8 HBEGF HSPA9 IGF1R IGFBP1 IGFBP5 IL6 ILF3 ITGB4 JAK2 MAP2K3 MAP2K4 MAP2K7 MAP3K1 MAPK10 MAPK8 MCL1 MDM2 MFN1 MINK1 NAMPT NEK6 PBRM1 PEBP1 PIK3CA POT1 POU2F1 PPP1R13B PROX1 RAC1 RAD50 RNASET2 SCMH1 SKIL SLC13A3 SLC16A7 SMAD2 SMAD3 SMAD5 SMAD6 SMAD7 SMAD9 SMARCA2 SMC5 SMURF2 SOD2 SRSF3 TAGLN TBX2 TERF1 TERT TNFSF13 TNIK TNRC6C TP63 TSC22D1 TWIST1 TYMS WNT16 WNT5A YPEL3 ZBTB7A ZNF148
Column: Table10.xlsx-SEX-GENE_ID

Genes (29): ATG13 ATG2A ATG2B ATG4C ATG4D BCL2 BNIP1 BNIP3L DEPTOR HDAC6 HSPB8 LAMP1 LAMP2 LAMP5 LAMTOR2 LAMTOR3 MTOR PINK1 PRKN PTEN RICTOR RNF185 RPTOR SMURF1 TSC1 TSC2 TTI2 VDAC1 VDAC3
Column: fnagi-08-00229.nxml--Unnamed_0
Caption: in general and with mitophagia in particular (Ding and Yin, 2012; Kaur and Debnath, 201**5**)  Disaggregation of effects of sex, age, and sex-age interaction on autophagy and its regulatorsTORC1 AND TORC2 COMPLEXESRhebMTORRPTORAKT1S1 (PRAS40)TTI2DEPTORRICTORMAPKAP1 (mSIN1)PTENTSC1TSC2PRKAA1 (AMPK)PRKAA2 (AMPK)AUTOPHAGIA (XENOPHAGIA, MICROPHAGIA)ULK1 (ATG1)ATG13ATG2AATG2BATG4CATG4DBECN1(ATG6)BCL2CALCOCO2 (NDP52)MAP1LC3B1 (LC3)MAP1LC3B2 (LC3)LAMTOR3LAMTOR2LAMP1LAMP2LAMP5MITOPHAGYPINK1PARK2SMURF1HSPB8MFN1 (Mitofusin 1)VDAC1VDAC3BNIP3LBNIP1RNF185MAP1LC3A (LC3)MAP1LC3B2(LC3)TBK1 (TANK-binding Kinase 1)HDAC6

Paper: PMC5050216
